Gene lists read by software from the paper's tables and supplementary files (Rummagene). Names were converted to human gene symbols, whatever the organism studied; row order is not kept.

Genes (145): ACTA2 ACTN1 ADRA1A ALDOA ANKRD40CL ARF4 ATP5MK AZGP1 BBIP1 BBS5 BCL2A1 BHMT2 BNIPL BST2 C1orf210 CALML5 CASP6 CCL28 CDK16 CFH CHRNA5 CMAS CNNM3 COL15A1 COX20 COX7C CRIPT CRX CRYAB CSRP1 CYB561D1 DAND5 DBI DDX18 DESI1 DFFA DMC1 DNAJC30 DYDC1 EFNA1 EIF4EBP1 ELF3 EMP2 ENTPD6 EPHA10 ERGIC2 FARSB FXYD3 GABRP GLIPR1L2 GOSR1 GPM6B GSG1 H4C3 HAUS2 HCAR1 HMGCL IDO1 IK IL10 ING4 INMT ITPRID2 KIF18B KIFAP3 KRAS KRT17 KRT18 KRT19 KRT7 LAIR1 LGALS3 MANEAL MAPK13 MCM7 METTL21A METTL3 MGP MIEN1 MISO1 MRPS18C NARS1 NCOA7 NEK5 NET1 NFATC3 NME1 NME6 NUDT9 NUPR1 ODAPH PAM PARK7 PFDN1 PGD PRXL2A PTCHD4 PTK6 RANBP1 RCAN1 REL RND3 RNF10 RNF222 RPL37 RPP30 RPS2 RPS27 RSL24D1 S100A11 SAA2 SDF4 SEC14L4 SEC24A SFTPB SFXN1 SLC28A2 SLC29A1 SLC9A4 SMIM17 SMIM19 SNRPG SNX6 SPC25 SPIB SPIN1 STAC2 STMN1 TAGLN TBCCD1 TCIM TM4SF1 TMEM130 TPD52L1 TSC22D1 TXN UGT8 UPK1B WDR5B XBP1 XKR9 XPNPEP3 ZNF543 ZNF669 ZNF677
Column: Table_5.XLSX-Sheet1-Gene_Name
Caption: including B cells, myeloid cells, stromal cells, T cells, and tumor cells in the GSE7**5**  Marker genes in tumor cells  Click here for additional data file

Genes (126): ALOX5AP ANKHD1 AP1G2 APOBEC3C APOBEC3G APOBEC3H ARHGAP9 ARL4A BTN3A3 C12orf75 CARD16 CCL5 CCR4 CCR7 CD247 CD27 CD28 CD3D CD3G CD48 CD52 CD69 CD8A CD96 CHKB CLEC2D CLK3 CORO7 CREM CRTAM CST7 CTSC CTSW CXCR4 CXCR5 CYB561D2 CYTH4 DENND2D ENTPD1 EVL FAAH2 FCRL6 FLII FMNL3 FYN GBP5 GIMAP4 GIMAP7 GPR18 GPR183 GZMA HDAC1 HLA-DPB1 HSH2D ICAM2 ICOS IFIT1 IFIT2 IFITM1 IFITM2 IL2RG IL32 IL7R IQGAP2 IRAG2 IRF7 IRF8 ISG15 ISG20 ITK ITM2A KDM4C KLRB1 KLRC2 KLRC3 KLRK1 KRCC1 KRT86 LAX1 LCK LCP2 LPXN MAP4K1 MX1 MXD4 NELL2 NKG7 OASL P2RY10 PARP15 PLAAT4 PRF1 PSTPIP1 PTPN6 PTPN7 RBCK1 RCSD1 RGS1 RGS2 RHOF RSAD2 SAMD3 SELL SELPLG SIRPG SKAP1 SLA SLA2 SLAMF7 SLC4A8 SNX20 SUSD3 TESPA1 TNFRSF14 TNIP1 TRPV2 TUBA4A UBA7 UCP2 UXS1 VNN2 ZNF211 ZNF331 ZNF394 ZNF683 ZSCAN16
Column: Table_4.XLSX-Sheet1-Gene_Name
Caption: Marker genes in T cells  Click here for additional data file

Genes (145): A2M ABI3BP ACTA2 AEBP1 ANTXR1 APOD ARL2 ASPN AXL BBS2 BGN C1R C1S C2 C3 C4A C7 CAV1 CCDC80 CCL2 CCN2 CD248 CD36 CHI3L1 CHN1 CILP COL11A1 COL12A1 COL1A1 COL1A2 COL3A1 COL6A3 COL8A1 CRABP2 CRISPLD2 CTHRC1 CTSB CTSK CXCL14 CZIB DCN DCTD DDIT3 DEPP1 DHRS3 DIO2 DLK1 EFEMP1 EFEMP2 EGLN3 EGR1 ENPP2 F2RL2 FAP FBLN1 FGF7 FMO1 FN1 FSTL1 GFPT2 GLT8D2 GPX3 GSN GSTT1 HAS2 HAUS7 HTRA1 ICAM1 ID1 IFI27 IFITM1 IFITM2 IFITM3 IFNGR1 IGFBP3 IGFBP7 ITGBL1 ITM2A KDELR3 LAMA4 LAMB1 LAMB2 LETMD1 LGALS1 LGALS3BP LUM MEIS1 MFAP2 MFAP4 MFAP5 MMP11 MMP19 MMP2 MPV17 NNMT NREP OLFML2B OLFML3 P4HA2 PCDH18 PCOLCE PDGFRL PLAU PLS3 PLSCR4 PMP22 POSTN PPIC PROCR PRSS23 PTGDS RARRES1 RARRES2 RGS16 RND3 SELENBP1 SERPINF1 SERPING1 SFRP2 SFRP4 SLC20A1 SPARC SPARCL1 SRPX2 STEAP1 SULF1 TAGLN TBX15 TFPI TGFB3 TGFBI THBS1 THY1 TIMP1 TIMP3 TMEM176A TMEM176B TNFAIP6 TPM1 UBA7 VAMP5 VCAM1 VCAN WARS1 ZEB1
Column: Table_3.XLSX-Sheet1-Gene_Name
Caption: Marker genes in stromal cells  Click here for additional data file

Genes (179): A2M AIF1 ALOX5AP APOC1 APOE AQP6 ATP1B3 C1QA C1QB C1QC C1orf162 C1orf54 C2 C3 C3AR1 CAPG CCL2 CCL20 CCL3 CCL3L3 CCL4 CCL4L2 CCR1 CD14 CD163 CD36 CD74 CD83 CD86 CES3 CLEC10A CLEC5A COXFA4L3 CPVL CREM CSF1R CTSB CTSC CTSS CXCL1 CXCL2 CYTH4 EPGN F13A1 FBXO6 FCER1G FCGR1A FCGR2A FCGR2B FCGR2C FCGR3A FCN1 FOLR2 FPR1 FPR3 FTH1 FTL FUCA1 FZD2 G0S2 GIMAP4 GIMAP5 GLS GLUL GPR183 GPR34 GPX3 GSAP HLA-DMB HLA-DPA1 HLA-DPB1 HLA-DQA1 HLA-DQB1 HLA-DRA HLA-DRB1 HLA-DRB5 HSCB HSD17B4 HSH2D ICAM1 IFI30 IFIT1 IFIT2 IFIT3 IFITM2 IFNGR1 IGFBP7 IGLL5 IGSF6 IL18 IL1A IL1B IL1RN IL33R IRF7 IRF8 ISG15 ISG20 LCP2 LILRB4 LPXN LST1 LY86 LYVE1 LYZ MARCO MFSD1 MMD2 MMP19 MNDA MPP1 MS4A2 MS4A4A MS4A6A MS4A7 MSR1 MTG2 MX1 MZB1 NCF2 OLR1 ORC6 OSM PALM2AKAP2 PILRA PLAC8 PLAU PLAUR PLD4 PLVAP PNP POLD4 PROCR PTPN7 RGS1 RGS2 RNASE1 RNASE2 RNASE6 S100A9 SAT1 SDF2L1 SDS SELL SELPLG SERPINA1 SGK1 SLA SLA2 SLAMF7 SLC25A32 SLC31A2 SLC37A2 SLC7A7 SOD2 SPARCL1 SPP1 ST6GALNAC4 TASL TGFBI THEMIS2 TMEM176A TMEM176B TNF TNFSF13 TNFSF13B TREM1 TREM2 TRMT2B TSPAN7 TYROBP UCP2 VAMP3 VAMP5 VMO1 VSIG4 VWA5A WARS1 ZNF114
Column: Table_2.XLSX-Sheet1-Gene_Name
Caption: Marker genes in myeloid cells  Click here for additional data file

Genes (132): ADAM19 ADPGK ANKHD1 APOBEC3C APOBEC3G ARHGAP9 ARL16 BANK1 BCAR3 BRD2 C1orf162 CAPG CCR7 CD19 CD1C CD27 CD40 CD48 CD52 CD55 CD69 CD70 CD74 CD83 CD86 CDK14 CIITA CNR2 CREM CTSS CXCR4 CXCR5 CYTH4 DCTD DEPDC5 DHX35 ENOPH1 EPS15 EVL FAABTP FAM209A FBXO5 FCER2 FCGR2B FCGR2C FCRL1 FCRL2 FCRLA FLII GAPT GNG7 GPR18 GPR183 GSAP HLA-DMB HLA-DOB HLA-DPA1 HLA-DPB1 HLA-DQA1 HLA-DQB1 HLA-DQB2 HLA-DRA HLA-DRB1 HLA-DRB5 HSH2D ICAM2 IFI30 IL2RG IRAG2 IRF7 IRF8 ISCA2 KDM4C KNTC1 L3HYPDH LETMD1 LY86 MAN1B1 MAP4K1 MS4A1 MZB1 NIN NUP85 P2RX5 PARP15 PHAF1 PIK3R6 PLD4 PLEKHB1 PREB PRIM1 PTPN6 PTPN7 RAB30 RBCK1 RBM4B RGS1 RGS2 RNASE6 RNF31 RPS2 SC5D SCIMP SEL1L3 SELL SLC7A6OS SMIM14 SNRNP40 STAP1 TARBP2 TCF25 TCTA TGFBR2 TMEM177 TMEM243 TMEM273 TNFRSF13B TNFRSF17 TNFSF13 TRAIP UCP2 VNN2 VPREB3 YIPF1 ZDHHC4 ZFAND2B ZNF165 ZNF211 ZNF331 ZNF394 ZNF623 ZNF639
Column: Table_1.XLSX-Sheet1-Gene_Name
Caption: Then, we integrated the two datasets and Figure 3B displayed the five cell clusters. **Supplementary Tables 1**  Marker genes in B cells  Click here for additional data file

Paper: PMC8040954
